Paper: PMC11194675
Source: Rummagene, which extracts columns of genes from supplementary tables. Genes are given as human symbols even where the study used another organism, and not in the table's order.

Column: CNR2-7-e2127-s001.docx-0-Gene_name
Genes (5): CREBBP EP300 HRAS PIK3CA SMARCA4
